Paper: PMC11939651
Source: Rummagene, which extracts columns of genes from supplementary tables. Genes are given as human symbols even where the study used another organism, and not in the table's order.

Column: biology-14-00250.nxml-Table_1-Ensembl_Gene_ID
Genes (6): B2M, IL1B, IL1RN, TNFSF11, ACP5, TNFRSF11B
